Source: Rummagene, which extracts columns of genes from supplementary tables. Genes are given as human symbols even where the study used another organism, and not in the table's order.

Genes (14): CCDC163 DPH6 FABP3 FIBCD1 KRT83 METTL27 RAB28 RGS5 SFN SNX10 TBC1D32 TNIP3 TPM3 ZFP57
Column: mmr-20-01-0678.nxml--Gene_symbol
Caption: and LR patients (Fig. 2C and D). The 17 identified predictors were presented in **Table II**  Predictors of natalizumab responsivenessKRT83CCDC163PFABP3C6orf170TPM3RGS5ZFP57LOC100127972FLJ45983WBSCR27RAB28FIBCD1SFNTNIP3SNX10ATPBD4

Paper: PMC6580020
